Paper: PMC11822113
Source: Rummagene, which extracts columns of genes from supplementary tables. Genes are given as human symbols even where the study used another organism, and not in the table's order.

Column: 41598_2025_Article_89540.nxml-Table_1-Sample
Genes (8): ATP5PF F10 F2 F3 F5 F7 F8 F9
